Paper: PMC9518644
Source: Rummagene, which extracts columns of genes from supplementary tables. Genes are given as human symbols even where the study used another organism, and not in the table's order.

Column: TEMI_A_2119169_SM1307.docx-8-Unnamed_0
Caption: Supplemental Material  Click here for additional data file
Genes (5): CD44 CD4 IL17A PTPRC CD8A
